Paper: PMC5372296
Gene lists read by software from the paper's tables and supplementary files (Rummagene). Names were converted to human gene symbols, whatever the organism studied; row order is not kept.

Column: 13045_2017_Article_444.nxml--Antigen
Caption: cells targeting EGFR or EGFRvIII are underway. We summarized these clinical trials in Table **2**  Clinical trials of CAR-T cellsEGFREGFRvIIIHER2MSLNIL13Rα2CEAFAPGD2CD133
Genes (11): EGFR, FOLH1, CTAG1B, FAP, CA9, MUC1, PROM1, GPC3, ERBB2, MSLN, MUC16

Column: 13045_2017_Article_444.nxml--Target
Caption: cells targeting EGFR or EGFRvIII are underway. We summarized these clinical trials in Table **2**  Clinical trials of CAR-T cellsEGFREGFRvIIIHER2MSLNIL13Rα2CEAFAPGD2CD133
Genes (5): ERBB2, PROM1, EGFR, FAP, MSLN
